Paper: PMC3424345
Source: Rummagene, which extracts columns of genes from supplementary tables. Genes are given as human symbols even where the study used another organism, and not in the table's order.

Column: v1.xml-Table_1-Gene_Name
Genes (8): AGT, APOB, CAPN10, COL1A1, LIPC, MC1R, MPO, MTHFR
